Paper: PMC10539313
Gene lists read by software from the paper's tables and supplementary files (Rummagene). Names were converted to human gene symbols, whatever the organism studied; row order is not kept.

Column: 41467_2023_41249_MOESM3_ESM.xlsx-3-Unnamed_11
Caption: both cohorts identified 46 genomic risk loci that reached genome-wide significance (GWS) (Supplementary Data **1–6**)  Supplementary Data 1-41
Genes (44): ADCY3 AGBL2 ATP2B4 BANK1 BYSL C1QTNF4 CENPO DPYD DUSP14 ELFN1 FAM120A FAM120AOS FOXN4 FOXP2 GIN1 GRB10 IPO9 KLHL29 LMOD1 MACIR MAD1L1 MED20 MEIS1 MLLT10 MMAB MVK MYO1H NCOA1 PAM PHF2 PPIP5K2 PTPMT1 PTPRJ RARB SHISA4 SIX3 SLC39A8 SNX7 STIM2 TADA2A TCF4 UBE3B UNG USP49

Column: 41467_2023_41249_MOESM3_ESM.xlsx-3-Unnamed_13
Caption: both cohorts identified 46 genomic risk loci that reached genome-wide significance (GWS) (Supplementary Data **1–6**)  Supplementary Data 1-41
Genes (18): ADCK1 BANK1 DUSP14 FOXP2 IPO9 MACIR MVK NCOA1 NUP160 OR4C3 PAM PHF2 PPIP5K2 SEMA4A SLC39A8 TCF4 UBE3B USP49

Column: 41467_2023_41249_MOESM3_ESM.xlsx-3-Unnamed_14
Caption: both cohorts identified 46 genomic risk loci that reached genome-wide significance (GWS) (Supplementary Data **1–6**)  Supplementary Data 1-41
Genes (14): DUSP14 FAM120AOS GIN1 MACIR MED20 MMAB NFKB1 PTPRJ PTRHD1 SEC24D SHISA4 SLC25A44 SLC39A8 SYNRG

Column: 41467_2023_41249_MOESM3_ESM.xlsx-3-Unnamed_15
Caption: both cohorts identified 46 genomic risk loci that reached genome-wide significance (GWS) (Supplementary Data **1–6**)  Supplementary Data 1-41
Genes (33): ADCY3 AGBL2 BANK1 BYSL C1QTNF4 CENPO DPYD FAM120A FNBP4 FOXP2 GIN1 IPO9 KCTD10 LMOD1 MACIR MAD1L1 MEIS1 MLLT10 MMAB MVK MYO1H NCOA1 PAM PHF2 PPIP5K2 PRICKLE4 PTPRJ ROBO2 SHISA4 SLC39A8 TCF4 UBE3B USP49

Column: 41467_2023_41249_MOESM3_ESM.xlsx-5-Unnamed_8
Caption: both cohorts identified 46 genomic risk loci that reached genome-wide significance (GWS) (Supplementary Data **1–6**)  Supplementary Data 1-41
Genes (53): ADCY3 ADPRM BYSL CAMKV CDC14B CDHR4 DCC DUSP14 FAM120A FAM180B FOXP2 FRS3 GATB GIN1 GPR139 HABP4 HLA-G IP6K1 KCTD10 LMOD1 LSAMP MACIR MAD1L1 MLLT10 MMAB MON1A MST1R MVK MYO1H NCOA1 NDUFS3 NEU1 NRXN1 PAM PHF2 PRICKLE4 PTBP2 PTPMT1 RBM5 RBM6 RIN1 RNF123 SGIP1 SHISA4 SLC29A2 TADA2A TCF4 TMEM220 TOMM6 TRAIP UBA7 UBE3B USP49

Column: 41467_2023_41249_MOESM3_ESM.xlsx-6-Unnamed_8
Caption: both cohorts identified 46 genomic risk loci that reached genome-wide significance (GWS) (Supplementary Data **1–6**)  Supplementary Data 1-41
Genes (20): ARHGEF12 ARL17B CRHR1 DCPS DRD2 H4C8 HDAC9 ISLR KANSL1 LRRC37A MAPT MAU2 MYEF2 NSF SLC24A5 SPPL2C SRPK2 STH SUGP1 ZNF324B

Column: 41467_2023_41249_MOESM3_ESM.xlsx-9-Unnamed_8
Caption: both cohorts identified 46 genomic risk loci that reached genome-wide significance (GWS) (Supplementary Data **1–6**)  Supplementary Data 1-41
Genes (19): ALPG ANGPT2 ATG7 C1orf198 FZD5 IPO9 KANK2 MB21D2 MCPH1 OR6K2 RNASEH1 SH3BP5 SIRAL2 SMCO2 SPSB4 SYCP1 TMEM106C ZNF257 ZNF487

Column: 41467_2023_41249_MOESM3_ESM.xlsx-10-Unnamed_8
Caption: both cohorts identified 46 genomic risk loci that reached genome-wide significance (GWS) (Supplementary Data **1–6**)  Supplementary Data 1-41
Genes (18): ACADM APOBEC3H BMPR2 C12orf57 COL15A1 GALC GCGR KCNT2 MYEF2 NDC1 OXER1 PDGFRA PHF20L1 PLEKHA5 RAB6A ROBO2 SAMD9 SLC24A5

Column: 41467_2023_41249_MOESM3_ESM.xlsx-15-Unnamed_12; 41467_2023_41249_MOESM3_ESM.xlsx-15-Unnamed_15
Caption: both cohorts identified 46 genomic risk loci that reached genome-wide significance (GWS) (Supplementary Data **1–6**)  Supplementary Data 1-41
Genes (35): ADCY3 AGBL2 BANK1 BCL11A BYSL C1QTNF4 CAMKV CDC14B CENPM CENPO DPYD FNBP4 FOXP2 GATB GIN1 KCTD10 MACIR MAD1L1 MEIS1 MMAB MON1A MST1R MVK MYO1H NCOA1 PAM PHF2 PRICKLE4 RBM6 ROBO2 SLC39A8 TCF4 UBE3B USP49 VPS37A

Column: 41467_2023_41249_MOESM3_ESM.xlsx-15-Unnamed_13
Caption: both cohorts identified 46 genomic risk loci that reached genome-wide significance (GWS) (Supplementary Data **1–6**)  Supplementary Data 1-41
Genes (15): BANK1 CAMKV DUSP14 FOXP2 MACIR MON1A MST1R MVK NCOA1 PAM PAX8 PPIP5K2 TCF4 UBE3B USP49

Column: 41467_2023_41249_MOESM3_ESM.xlsx-15-Unnamed_14
Caption: both cohorts identified 46 genomic risk loci that reached genome-wide significance (GWS) (Supplementary Data **1–6**)  Supplementary Data 1-41
Genes (11): MACIR MED20 MMAB MON1A MST1R PTRHD1 RBM6 SACK1B SEC24D SLC39A8 SYNRG

Column: 41467_2023_41249_MOESM3_ESM.xlsx-18-Unnamed_9
Caption: both cohorts identified 46 genomic risk loci that reached genome-wide significance (GWS) (Supplementary Data **1–6**)  Supplementary Data 1-41
Genes (47): ADCY3 ATF6B BYSL C1QTNF4 CAMKV CDC14B CDHR4 EPHA5 FAM120A FAM180B FOXP2 FRS3 GATB GIN1 GPR139 HABP4 HLA-G IP6K1 KCTD10 MACIR MAD1L1 MMAB MON1A MST1R MVK MYO1H NACC2 NCOA1 NDUFS3 NRXN1 PAM PHF2 PPIP5K2 PRICKLE4 PTBP2 PTPMT1 RBM5 RBM6 RIN1 RNF123 TCF4 TRAIP UBA7 UBE3B UBE3D USP49 ZDHHC2

Column: 41467_2023_41249_MOESM3_ESM.xlsx-19-Unnamed_8
Caption: both cohorts identified 46 genomic risk loci that reached genome-wide significance (GWS) (Supplementary Data **1–6**)  Supplementary Data 1-41
Genes (20): ARHGEF12 CRHR1 DCPS DOHH DRD2 ELOVL4 H4C8 HACD2 IRAK1BP1 ISLR KANSL1 MAPT MAU2 PHIP PLEKHF2 SPPL2C STKLD1 STT3B SUGP1 TM6SF2

Column: 41467_2023_41249_MOESM3_ESM.xlsx-22-Unnamed_10
Caption: both cohorts identified 46 genomic risk loci that reached genome-wide significance (GWS) (Supplementary Data **1–6**)  Supplementary Data 1-41
Genes (5): DPYD MACROD2 MEIS1 SLC39A8 TCF4

Column: 41467_2023_41249_MOESM3_ESM.xlsx-24-Supplementary_data_24_Transcritome_wide_association_study_for_short_sleep
Caption: both cohorts identified 46 genomic risk loci that reached genome-wide significance (GWS) (Supplementary Data **1–6**)  Supplementary Data 1-41
Genes (17): FAM180B FOXP2 ID1 LMOD1 MED20 MMAB MVK MYO1H PAM PPIP5K2 PRICKLE4 PTPMT1 SEMA4A SLC68A1 SYNRG TADA2A UBE3B

Column: 41467_2023_41249_MOESM3_ESM.xlsx-24-Unnamed_3
Caption: both cohorts identified 46 genomic risk loci that reached genome-wide significance (GWS) (Supplementary Data **1–6**)  Supplementary Data 1-41
Genes (16): FAM180B FOXP2 LMOD1 MED20 MMAB MVK MYO1H PAM PPIP5K2 PRICKLE4 PTPMT1 SEMA4A SLC68A1 SYNRG TADA2A UBE3B

Column: 41467_2023_41249_MOESM3_ESM.xlsx-26-Supplementary_data_26_FOCUS_output_gene-level_finemapping_for_short_sleep; 41467_2023_41249_MOESM3_ESM.xlsx-26-Unnamed_1
Caption: both cohorts identified 46 genomic risk loci that reached genome-wide significance (GWS) (Supplementary Data **1–6**)  Supplementary Data 1-41
Genes (28): ACSM3 BDH2 CHLSN DNMT3A FABP7 FGF5 GM2A IBTK IGSF11 KPNA5 MAML3 MDFIC MEIS1 MMAB MUS81 PTPMT1 RWDD2A SGIP1 SLC71A2 SNW1 SNX11 STIM2 STOML1 TCF4 TRANK1 UBA6 USP37 VPS37A
